Paper: PMC12572188
Gene lists read by software from the paper's tables and supplementary files (Rummagene). Names were converted to human gene symbols, whatever the organism studied; row order is not kept.

Column: 41467_2025_64569_MOESM4_ESM.xlsx-ENCODE_Project-Transcription_Factor
Genes (58): ATF7 CEBPB CEBPG CLOCK CREB1 CTCF CUX1 E2F1 E2F4 E2F8 EGR1 ELF1 ELK1 ESR1 ESRRA FOS FOSL2 FOXA1 FOXK2 GABPA HES1 HSF1 JUN JUND KLF4 KLF9 MAFK MAX MAZ MNT MSX2 MYC NEUROD1 NFIB NR2F2 NRF1 OTX1 OVOL1 PAX8 PKNOX1 REST RFX1 RFX5 SP1 SPDEF SREBF1 SRF TCF7L2 TEAD4 YBX1 ZBTB33 ZBTB40 ZBTB7B ZKSCAN1 ZNF24 ZNF331 ZNF444 ZNF8
